Paper: PMC3253453
Source: Rummagene, which extracts columns of genes from supplementary tables. Genes are given as human symbols even where the study used another organism, and not in the table's order.

Column: CDI2011-819724.nxml--Healthy_subjects
Caption: (b) Blood serum**ng/mLpg/mLsIl2R*SIl6R**IL2IFNIL4IL6IL10TNFIL1
Genes (5): IL6 IL4 IL10 IFNA1 IL2

Column: CDI2011-819724.nxml--U_mL
Caption: (b) Blood serum**ng/mLpg/mLsIl2R*SIl6R**IL2IFNIL4IL6IL10TNFIL1
Genes (7): IL10 IFNA1 IL1A TNF IL4 IL6 IL2
